Paper: PMC12283385
Source: Rummagene, which extracts columns of genes from supplementary tables. Genes are given as human symbols even where the study used another organism, and not in the table's order.

Column: 41591_2025_3699_MOESM3_ESM.xlsx-Statistics_Source_Data_Fig5a-Genes
Genes (30): ADAM23, CCP110, CD40, DHRS3, DHX58, EHD1, GCLC, GNMT, GPX3, GREM1, IL1B, KRT8, L1CAM, MYO1C, NASP, NCSTN, NOP14, NSDHL, NUMA1, PIAS2, PLAUR, POLA1, PRMT5, PTPRD, SERPINA1, STX12, TCF7L1, TCF7L2, UNC13B, VEGFA

Column: 41591_2025_3699_MOESM3_ESM.xlsx-Statistics_Source_Data_Fig5a-Unnamed_5
Genes (24): ADAM10, AKR1C3, ANPEP, DHRS3, DHX58, FZD7, G0S2, GCLC, GINS3, GPX3, IFI30, IGSF6, IL1B, IL2RA, INCENP, MEFV, NASP, PLAUR, SERPINA1, SERPINH1, SIRPA, SLC31A2, SSR1, VEGFA

Column: 41591_2025_3699_MOESM3_ESM.xlsx-Statistics_Source_Data_Fig5a-Unnamed_6
Genes (16): ADAM12, BCAR1, CCP110, CTSL, FES, IL1B, IRF5, NASP, NUMA1, PARVA, PLAUR, SCAMP3, SSR1, TLR8, TRAF1, VEGFA

Column: 41591_2025_3699_MOESM3_ESM.xlsx-Statistics_Source_Data_Fig5a-Unnamed_7
Genes (11): CES1, DHRS3, DMD, G0S2, IFI30, IL2RA, INCENP, MADCAM1, PLAUR, SERPINH1, VEGFA

Column: 41591_2025_3699_MOESM3_ESM.xlsx-Statistics_Source_Data_Fig5a-Unnamed_8
Genes (10): ABCF2, COCH, FCGR1A, GNMT, MEFV, MT3, NUCLEOLIN, PIK3CB, PLAUR, TRAF1

Column: 41591_2025_3699_MOESM3_ESM.xlsx-Statistics_Source_Data_Fig5b-Genes
Genes (27): ANPEP, DHRS3, DHX58, FZD7, GCLC, GPX3, IFI30, IGSF6, IL1B, KRT8, L1CAM, MEFV, MYO1C, NASP, NCSTN, NSDHL, NUMA1, PIAS2, PLAUR, POLA1, PTPRD, SERPINA1, SIRPA, SLC31A2, SSR1, STX12, VEGFA

Column: 41591_2025_3699_MOESM3_ESM.xlsx-Statistics_Source_Data_Fig5b-Unnamed_5
Genes (13): ADAM10, DHRS3, GCLC, GINS3, GPX3, IFI30, IL1B, INCENP, NUMA1, PLAUR, SERPINH1, TRAF1, VEGFA

Column: 41591_2025_3699_MOESM3_ESM.xlsx-Statistics_Source_Data_Fig5b-Unnamed_6
Genes (9): COCH, FCGR1A, INCENP, MT3, NASP, PLAUR, SSR1, TLR8, TRAF1

Column: 41591_2025_3699_MOESM3_ESM.xlsx-Statistics_Source_Data_Fig5b-Unnamed_7
Genes (6): DHRS3, IFI30, MEFV, NUCLEOLIN, TRAF1, VEGFA

Column: 41591_2025_3699_MOESM3_ESM.xlsx-Statistics_Source_Data_Fig5c-Genes
Genes (93): ABCF2, ADAM10, ANPEP, ARHGEF33, BAHD1, CAMK2N1, CATSPER2, CATSPERB, CD109, CD22, CHI3L2, CHIT1, CLEC18B, COCH, CSPG5, CYP1B1, CYSLTR2, DCTN2, DDR2, DHRS3, DHX58, DOCK6, DRD4, DUSP18, DYNC2I1, ESCO2, FCGR1A, FCGR2A, FCRL5, FSCN3, FTSJ3, FZD7, GATA6, GCLC, GINS3, GPR101, GPR15, GPX3, GSG1L, HGD, IFI30, IGSF6, IL1B, IL1RN, INCENP, KCNE1, KRT8, L1CAM, LEO1, LMBR1L, LMTK1, LUZP1, LYZ, MCAM, MEFV, MT3, MYO1C, NASP, NCSTN, NLRX1, NSDHL, NUCLEOLIN, NUMA1, PHF19, PIAS2, PLAUR, POLA1, PTPN13, PTPRD, RAB20, RARG, RBP7, SEMA6B, SERPINA1, SERPINH1, SIRPA, SLC17A9, SLC31A2, SLC9A5, SMAGP, SPECC1L, SSR1, STX12, TAS2R5, TFCP2, TLR8, TP53I3, TRAF1, UNC13A, VEGFA, WDR46, ZMAT5, ZNF778

Column: 41591_2025_3699_MOESM3_ESM.xlsx-Statistics_Source_Data_Fig5c-Unnamed_5
Genes (83): ABCF2, ADAM10, ANPEP, BAHD1, CAMK2N1, CATSPER2, CATSPERB, CCDC127, CD22, CHI3L2, COCH, CSPG5, CYSLTR2, DCTN2, DDR2, DHRS3, DHX58, DRD4, DUSP18, DYNC2I1, ESCO2, FCGR1A, FCGR2A, FCRL5, FSCN3, FTSJ3, GATA6, GCLC, GINS3, GPR101, GPR15, GPR61, GPX3, HGD, HMGN5, IFI30, IGSF6, IL1B, IL1RN, INCENP, KCNE1, KRT8, L1CAM, LEO1, LMTK1, LUZP1, LYZ, MCAM, MEFV, MT3, MTUS2, MYO1C, NASP, NCSTN, NLRX1, NSDHL, NUCLEOLIN, NUMA1, PIAS2, PLAUR, POLA1, PTPN13, RAB20, RAI14, RARG, SERPINA1, SERPINH1, SIRPA, SLC17A9, SLC31A2, SMAGP, SPECC1L, SSR1, STX12, TFCP2, TLR8, TP53I3, TRAF1, UNC13A, VEGFA, WDR46, WIPF2, ZMAT5

Column: 41591_2025_3699_MOESM3_ESM.xlsx-Statistics_Source_Data_Fig5c-Unnamed_6
Genes (64): ABCF2, ADAM10, ANKAR, ANPEP, CATSPER2, CATSPERB, CCDC127, CD109, CD22, CLEC18B, CYP1B1, DCTN2, DDR2, DHRS3, DHX58, DRD4, DYNC2I1, ESCO2, FCGR1A, FCGR2A, FCRL5, FSCN3, FZD7, GATA6, GPR101, GPX3, HGD, HMGN5, IGSF6, IL1B, INCENP, KCNE1, KRT8, LMTK1, LUZP1, LYZ, MACC1, MCAM, MEFV, MT3, MTUS2, MYO1C, NASP, NCSTN, NSDHL, NUCLEOLIN, NUMA1, PIAS2, PLAUR, PTPN13, RAB20, RAI14, RARG, SERPINA1, SERPINH1, SIRPA, SLC31A2, SMAGP, SPECC1L, SSR1, TLR8, TMEM63B, UNC13A, VEGFA

Column: 41591_2025_3699_MOESM3_ESM.xlsx-Statistics_Source_Data_Fig5c-Unnamed_7
Genes (59): ABCF2, ADAM10, ANKAR, ANPEP, CAMK2N1, CATSPER2, CCDC127, CD22, CLEC18B, COCH, CSPG5, CYP1B1, DCTN2, DDR2, DHRS3, DHX58, DRD4, DYNC2I1, ESCO2, FCGR1A, FCRL5, FSCN3, GINS3, GPR15, GPR61, GPX3, GSG1L, HGD, HMGN5, IL1B, INCENP, KRT8, L1CAM, LEO1, LMTK1, LUZP1, LYZ, MACC1, MCAM, MEFV, MGAT4B, MT3, NASP, NLRX1, NUMA1, PLAUR, PTPN13, RAB20, RARG, SERPINH1, SIRPA, SLC31A2, SSR1, TLR8, TRAF1, TRHDE, VEGFA, WDR46, WIPF2

Column: 41591_2025_3699_MOESM3_ESM.xlsx-Statistics_Source_Data_Fig5c-Unnamed_8
Genes (46): ABCF2, ADAM10, ANPEP, BAHD1, CAMK2N1, CCDC127, CHI3L2, CSPG5, CYP1B1, DCTN2, DHRS3, DRD4, DUSP18, DYNC2I1, ESCO2, FCGR1A, FSCN3, FTSJ3, GINS3, IFI30, IGSF6, IL1B, INCENP, KRT8, L1CAM, LMTK1, LUZP1, LYZ, MEFV, MT3, MYO1C, NCSTN, NSDHL, NUMA1, PLAUR, RAB20, RAI14, SERPINH1, SLC31A2, SMAGP, SSR1, TLR8, TP53I3, TRAF1, VEGFA, WIPF2

Column: 41591_2025_3699_MOESM3_ESM.xlsx-Statistics_Source_Data_Fig5c-Unnamed_9
Genes (39): ABCF2, ADAM10, ANKAR, CATSPER2, CD22, CSPG5, CYSLTR2, DCTN2, DDR2, DHRS3, DRD4, ESCO2, FCGR1A, FCRL5, FTSJ3, GATA6, GPR61, IFI30, INCENP, KRT8, L1CAM, LMTK1, LUZP1, LYZ, MCAM, MEFV, MT3, MYO1C, NUCLEOLIN, PLAUR, PTPN13, RAB20, SLC31A2, SMAGP, SSR1, TLR8, TRAF1, VEGFA, WIPF2

Column: 41591_2025_3699_MOESM3_ESM.xlsx-Statistics_Source_Data_Fig5c-Unnamed_10
Genes (36): ANPEP, BAHD1, CAMK2N1, CD22, CHIT1, CLEC18B, DCTN2, DDR2, DHRS3, DUSP18, ESCO2, FAM168A, FCGR1A, GATA6, GCLC, GPR61, IL1B, INCENP, KRT8, L1CAM, LEO1, LMTK1, LUZP1, LYZ, MCAM, MT3, PLAUR, RAI14, SERPINH1, SSR1, TLR8, TMEM63B, TRAF1, TRHDE, TTC31, VEGFA

Column: 41591_2025_3699_MOESM3_ESM.xlsx-Statistics_Source_Data_Fig5c-Unnamed_11
Genes (31): ABCF2, ADAM10, ANPEP, BAHD1, CASD1, CD22, CHIT1, COCH, CSPG5, CYP1B1, DHRS3, DUSP18, ESCO2, FTSJ3, GCLC, GPR61, HMGN5, IFI30, KRT8, L1CAM, LMTK1, LYZ, MEFV, NCSTN, NSDHL, PTPN13, RAI14, SERPINH1, SIRPA, TRHDE, VEGFA

Column: 41591_2025_3699_MOESM3_ESM.xlsx-Statistics_Source_Data_Fig5c-Unnamed_12
Genes (26): ABCF2, ANPEP, C1QTNF4, CSPG5, CYP1B1, DHRS3, DUSP18, DYNC2I1, ESCO2, FCGR1A, GATA6, GPR61, HMGN5, IFI30, L1CAM, LYZ, MEFV, MT3, NCSTN, PTPRD, RAB20, SERPINH1, TLR8, TRHDE, VEGFA, WDR46

Column: 41591_2025_3699_MOESM3_ESM.xlsx-Statistics_Source_Data_Fig5c-Unnamed_13
Genes (29): ANPEP, COCH, DHRS3, DRD4, DYNC2I1, FAM168A, FAM221A, FCGR1A, FTSJ3, GCLC, GPR61, IL1B, INCENP, L1CAM, MYO1C, NCSTN, NSDHL, PIAS2, PTPN13, RAB20, RBP7, SIRPA, TAS2R5, TLR8, TP53I3, TRHDE, VEGFA, WDR46, ZNF566

Column: 41591_2025_3699_MOESM3_ESM.xlsx-Statistics_Source_Data_Fig5c-Unnamed_14
Genes (23): ANPEP, C1QTNF4, CATSPERB, COCH, CSPG5, CYSLTR2, FAM221A, FCGR1A, FCGR2A, GSG1L, HGD, HMGN5, IL1B, MEFV, MGAT4B, MT3, NSDHL, NUCLEOLIN, POLA1, PTPN13, SEMA6B, SERPINH1, SLC17A9

Column: 41591_2025_3699_MOESM3_ESM.xlsx-Statistics_Source_Data_Fig5c-Unnamed_15
Genes (22): ANKAR, ANPEP, BAHD1, CD109, CSPG5, DYNC2I1, FCGR1A, HMGN5, IL1B, MT3, MYO1C, NCSTN, NUCLEOLIN, POLA1, RAB20, SERPINH1, SIRPA, TLR8, TTC31, UNC13A, VEGFA, ZNF566

Column: 41591_2025_3699_MOESM3_ESM.xlsx-Statistics_Source_Data_Fig5c-Unnamed_16
Genes (22): ANPEP, CSPG5, CYSLTR2, DRD4, DYNC2I1, FAM168A, FCGR1A, FCRL5, GCLC, GPR15, HGD, IL1B, INCENP, KRT8, LEO1, MYO1C, NUCLEOLIN, SERPINH1, SIRPA, TLR8, ZMAT5, ZNF566

Column: 41591_2025_3699_MOESM3_ESM.xlsx-Statistics_Source_Data_Fig5c-Unnamed_17
Genes (23): ABCF2, ADAM10, CAMK2N1, CATSPERB, CHI3L2, CYP1B1, FCGR1A, FSCN3, GPR101, GPX3, HGD, IL1B, KRT8, LEO1, NASP, NUCLEOLIN, SEMA6B, SERPINH1, SLC17A9, SLC31A2, SLC9A5, SSR1, TTC31

Column: 41591_2025_3699_MOESM3_ESM.xlsx-Statistics_Source_Data_Fig5c-Unnamed_18
Genes (23): ABCF2, ADAM10, ANKAR, ANPEP, BAHD1, CYP1B1, DDR2, DRD4, DYNC2I1, ESCO2, GPR15, GPX3, HGD, INCENP, KRT8, MYO1C, PLAUR, RAI14, SIRPA, SMAGP, TLR8, TTC31, ZNF566

Column: 41591_2025_3699_MOESM3_ESM.xlsx-Statistics_Source_Data_Fig5c-Unnamed_19
Genes (19): ABCF2, ADAM10, ANKAR, DDR2, ESCO2, FCRL5, FSCN3, GPX3, HGD, KRT8, LEO1, MCAM, NASP, NUCLEOLIN, PLAUR, SLC31A2, TLR8, TRAF1, ZMAT5

Column: 41591_2025_3699_MOESM3_ESM.xlsx-Statistics_Source_Data_Fig5c-Unnamed_20
Genes (16): ABCF2, ADAM10, BAHD1, CASD1, CD22, ESCO2, FSCN3, GPX3, INCENP, KLHDC10, KRT8, SERPINH1, SIRPA, SMAGP, TRAF1, TTC31

Column: 41591_2025_3699_MOESM3_ESM.xlsx-Statistics_Source_Data_Fig5c-Unnamed_21
Genes (16): BAHD1, CASD1, CD22, ESCO2, FTSJ3, GSG1L, HGD, KRT8, LEO1, LYZ, MCAM, PLAUR, RAI14, SLC9A5, TRAF1, ZMAT5

Column: 41591_2025_3699_MOESM3_ESM.xlsx-Statistics_Source_Data_Fig5c-Unnamed_22
Genes (16): ADAM10, CASD1, CATSPERB, DHRS3, FTSJ3, FZD7, KRT8, LEO1, MT3, PLAUR, PTPN13, RBP7, SLC31A2, SPECC1L, SSR1, TRAF1

Column: 41591_2025_3699_MOESM3_ESM.xlsx-Statistics_Source_Data_Fig5c-Unnamed_23
Genes (16): ADAM10, CASD1, CD109, DHRS3, FCGR1A, FTSJ3, LEO1, LYZ, PLAUR, PTPRD, RAI14, RBP7, SLC9A5, SMAGP, VEGFA, ZNF566

Column: 41591_2025_3699_MOESM3_ESM.xlsx-Statistics_Source_Data_Fig5c-Unnamed_24
Genes (15): ABCF2, ADAM10, FSCN3, FTSJ3, GINS3, INCENP, LYZ, PHF19, POLA1, PTPN13, PTPRD, RBP7, SLC9A5, TLR8, TP53I3

Column: 41591_2025_3699_MOESM3_ESM.xlsx-Statistics_Source_Data_Fig5c-Unnamed_25
Genes (16): CATSPERB, DDR2, DRD4, GCLC, GPR101, INCENP, KLHDC10, LYZ, MT3, MYO1C, NUCLEOLIN, POLA1, PTPN13, RBP7, SLC9A5, TTC31

Column: 41591_2025_3699_MOESM3_ESM.xlsx-Statistics_Source_Data_Fig5c-Unnamed_26
Genes (17): ABCF2, ADAM10, CATSPERB, FCGR2A, GCLC, HGD, INCENP, L1CAM, MT3, MYO1C, NUCLEOLIN, PTPN13, RAI14, SLC9A5, STX12, TAS2R5, VEGFA

Column: 41591_2025_3699_MOESM3_ESM.xlsx-Statistics_Source_Data_Fig5c-Unnamed_27
Genes (16): CHIT1, CSPG5, DYNC2I1, INCENP, KCNE1, MT3, MYO1C, NUCLEOLIN, PTPN13, RAI14, SEMA6B, SLC31A2, SLC9A5, STX12, TRAF1, VEGFA

Column: 41591_2025_3699_MOESM3_ESM.xlsx-Statistics_Source_Data_Fig5c-Unnamed_28
Genes (13): CASD1, CATSPER2, GPR101, GPR15, IGSF6, MYO1C, NASP, NUCLEOLIN, PTPRD, RAI14, SMAGP, STX12, VEGFA

Column: 41591_2025_3699_MOESM3_ESM.xlsx-Statistics_Source_Data_Fig5c-Unnamed_29
Genes (14): CATSPER2, CHIT1, DCTN2, DDR2, DYNC2I1, FCRL5, GINS3, IL1B, INCENP, L1CAM, PTPRD, RAI14, STX12, TP53I3

Column: 41591_2025_3699_MOESM3_ESM.xlsx-Statistics_Source_Data_Fig5c-Unnamed_30
Genes (12): CATSPER2, CD22, FCGR2A, LUZP1, MT3, MYO1C, NUCLEOLIN, PTPRD, SLC31A2, STX12, TMEM63B, TTC31

Column: 41591_2025_3699_MOESM3_ESM.xlsx-Statistics_Source_Data_Fig5c-Unnamed_31
Genes (15): ADAM10, CATSPER2, DCTN2, DDR2, DHRS3, FCGR2A, IL1B, NCSTN, RAB20, RAI14, SMAGP, SPECC1L, TMEM63B, TP53I3, TRHDE

Column: 41591_2025_3699_MOESM3_ESM.xlsx-Statistics_Source_Data_Fig5c-Unnamed_32
Genes (13): CSPG5, DCTN2, DYNC2I1, ESCO2, FAM168A, FSCN3, FTSJ3, LUZP1, MCAM, MYO1C, NCSTN, RAB20, TMEM63B

Column: 41591_2025_3699_MOESM3_ESM.xlsx-Statistics_Source_Data_Fig5c-Unnamed_33
Genes (14): CD109, DCTN2, FAM168A, FAM221A, FCGR2A, FZD7, GPR101, LUZP1, NCSTN, NUCLEOLIN, RBP7, SLC17A9, TLR8, TRAF1

Column: 41591_2025_3699_MOESM3_ESM.xlsx-Statistics_Source_Data_Fig5c-Unnamed_34
Genes (14): BAHD1, CAMK2N1, CASD1, CD22, DYNC2I1, FAM221A, IL1B, LUZP1, NCSTN, NUCLEOLIN, PLAUR, POLA1, RAB20, SLC17A9

Column: 41591_2025_3699_MOESM3_ESM.xlsx-Statistics_Source_Data_Fig5c-Unnamed_35
Genes (14): ADAM10, ANKAR, BAHD1, CD109, CSPG5, DDR2, FAM168A, FAM221A, GCLC, IL1B, L1CAM, NCSTN, RAB20, ZMAT5

Column: 41591_2025_3699_MOESM3_ESM.xlsx-Statistics_Source_Data_Fig5c-Unnamed_36
Genes (12): CASD1, CD22, CHI3L2, FAM168A, MT3, NCSTN, NUCLEOLIN, RAB20, SERPINH1, SLC17A9, SLC9A5, ZMAT5

Column: 41591_2025_3699_MOESM3_ESM.xlsx-Statistics_Source_Data_Fig5c-Unnamed_37
Genes (13): ANKAR, BAHD1, CD22, DDR2, DHRS3, FAM168A, GSG1L, IL1B, L1CAM, LEO1, MYO1C, RAB20, SLC17A9

Column: 41591_2025_3699_MOESM3_ESM.xlsx-Statistics_Source_Data_Fig5c-Unnamed_38
Genes (11): BAHD1, CHI3L2, DDR2, DHRS3, FAM168A, FTSJ3, NASP, SERPINH1, SLC17A9, SSR1, ZMAT5

Column: 41591_2025_3699_MOESM3_ESM.xlsx-Statistics_Source_Data_Fig5c-Unnamed_39
Genes (11): ABCF2, ANKAR, BAHD1, CSPG5, DYNC2I1, FCGR1A, LEO1, PTPRD, SLC17A9, VEGFA, ZMAT5

Column: 41591_2025_3699_MOESM3_ESM.xlsx-Statistics_Source_Data_Fig5c-Unnamed_40
Genes (11): ABCF2, ANKAR, BAHD1, CD22, INCENP, KLHDC10, RBP7, SERPINH1, SLC9A5, SSR1, ZMAT5

Column: 41591_2025_3699_MOESM3_ESM.xlsx-Statistics_Source_Data_Fig5c-Unnamed_41
Genes (11): ABCF2, ANKAR, ARHGEF33, CATSPERB, DDR2, DRD4, LEO1, NUCLEOLIN, POLA1, SERPINH1, ZMAT5

Column: 41591_2025_3699_MOESM3_ESM.xlsx-Statistics_Source_Data_Fig5c-Unnamed_42
Genes (10): ANKAR, CD22, FCGR2A, GCLC, GPR15, KLHDC10, LEO1, SERPINH1, SLC31A2, SSR1

Column: 41591_2025_3699_MOESM3_ESM.xlsx-Statistics_Source_Data_Fig5c-Unnamed_43
Genes (10): ABCF2, CD109, LEO1, MGAT4B, RAI14, SERPINH1, SLC31A2, SLC9A5, SMAGP, SSR1

Column: 41591_2025_3699_MOESM3_ESM.xlsx-Statistics_Source_Data_Fig5c-Unnamed_44
Genes (9): ABCF2, CSPG5, GINS3, KLHDC10, LEO1, MGAT4B, MYO1C, SMAGP, SSR1

Column: 41591_2025_3699_MOESM3_ESM.xlsx-Statistics_Source_Data_Fig5c-Unnamed_45
Genes (10): ABCF2, ARHGEF33, CSPG5, GINS3, KLHDC10, L1CAM, MCAM, NASP, SSR1, TLR8

Column: 41591_2025_3699_MOESM3_ESM.xlsx-Statistics_Source_Data_Fig5c-Unnamed_46
Genes (9): ABCF2, DYNC2I1, FZD7, GPR101, KLHDC10, L1CAM, MT3, SLC31A2, TLR8

Column: 41591_2025_3699_MOESM3_ESM.xlsx-Statistics_Source_Data_Fig5c-Unnamed_47
Genes (9): CD22, DHRS3, GPR101, INCENP, KLHDC10, L1CAM, MT3, SLC31A2, SMAGP

Column: 41591_2025_3699_MOESM3_ESM.xlsx-Statistics_Source_Data_Fig5c-Unnamed_48
Genes (8): ARHGEF33, CD22, DDR2, DHRS3, GINS3, NUCLEOLIN, SMAGP, VEGFA

Column: 41591_2025_3699_MOESM3_ESM.xlsx-Statistics_Source_Data_Fig5c-Unnamed_49
Genes (8): CD22, DDR2, L1CAM, MCAM, POLA1, PTPRD, SLC31A2, VEGFA

Column: 41591_2025_3699_MOESM3_ESM.xlsx-Statistics_Source_Data_Fig5c-Unnamed_50
Genes (7): GCLC, GINS3, MT3, MYO1C, POLA1, RAI14, SMAGP

Column: 41591_2025_3699_MOESM3_ESM.xlsx-Statistics_Source_Data_Fig5c-Unnamed_51
Genes (6): DHRS3, FCGR2A, GCLC, L1CAM, MCAM, TP53I3

Column: 41591_2025_3699_MOESM3_ESM.xlsx-Statistics_Source_Data_Fig5c-Unnamed_52
Genes (5): GINS3, MGAT4B, MT3, MYO1C, VEGFA

Column: 41591_2025_3699_MOESM3_ESM.xlsx-Statistics_Source_Data_Fig5c-Unnamed_53
Genes (5): CSPG5, DHRS3, L1CAM, NASP, POLA1

Column: 41591_2025_3699_MOESM3_ESM.xlsx-Statistics_Source_Data_Fig5c-Unnamed_54
Genes (5): DYNC2I1, GCLC, GPR101, MT3, VEGFA

Column: 41591_2025_3699_MOESM3_ESM.xlsx-Statistics_Source_Data_Fig5c-Unnamed_55
Genes (5): CD22, DHRS3, MYO1C, POLA1, TP53I3

Column: 41591_2025_3699_MOESM3_ESM.xlsx-Statistics_Source_Data_Fig5d-Gene
Genes (658): A2M, AATF, ABCA13, ABCB5, ABCF2, ACAA2, ACAD11, ACE, ACSF2, ACTR10, ADAM10, ADAM11, ADAT2, ADCY2, ADGRE2, ADH5, AFF3, AGAP5, AGBL4, AHSA1, AKR7L, ALDH4A1, ALPK2, ANAPC7, ANGPTL7, ANKAR, ANKLE2, ANKRD10, ANKRD18A, ANKRD29, ANKRD36, ANKRD37, ANPEP, APBB3, APLN, APTX, ARFIP2, ARHGEF33, ARHGEF39, ASB3, ASIC3, ATG101, ATG7, ATP2C1, ATP6V0A1, ATRIP, AVIL, AVPI1, B9D2, BAG5, BAHD1, BAIAP2L2, BCL2A1, BEST4, BLCAP, BLM, BRMS1, BRSK2, BSDC1, BSND, BTBD2, C1QTNF12, C1QTNF4, CABP7, CACNA1A, CACNA1I, CACNG8, CALHM1, CALY, CAMK2N1, CASD1, CASP8, CAST, CATSPER2, CATSPERB, CBS, CBX1, CBY3, CC2D2B, CCDC127, CCDC14, CCDC170, CCDC40, CCR9, CCT5, CD109, CD22, CD46, CDH26, CDH4, CDS2, CELF1, CELSR1, CENATAC, CFAP184, CFAP54, CFB, CHI3L2, CHIT1, CHMP4B, CHRFAM7A, CHRNA5, CHRNB1, CHRNB2, CLASP2, CLEC18B, CLIP4, CLTA, CLTRN, CNNM2, CNTD1, COCH, COL4A2, COL4A3, COQ6, COX11, COX6B2, CPNE9, CPT1C, CREBZF, CRELD1, CSAD, CSE1L, CSPG5, CTC1, CTSS, CUEDC1, CYB5R5, CYBRD1, CYP1B1, CYP27C1, CYSLTR2, D2HGDH, DCAF5, DCDC2, DCLK3, DCTN2, DDR2, DECR2, DEFA3, DENND1B, DENND4A, DEPDC7, DHRS3, DHX58, DISP2, DLL4, DMTF1, DNAAF11, DNAH1, DNAH2, DNAH7, DNAJC25, DNHD1, DNTTIP2, DOCK6, DOCK7, DPH1, DRC7, DRD4, DSCAML1, DUSP18, DUSP3, DYM, DYNC1LI1, DYNC2H1, DYNC2I1, E2F2, ECT2, EDN2, EDN3, EFR3A, EGLN1, EID3, ELAC2, ELK3, ELOA, EML2, EPC1, EPHA2, EPN1, ERMARD, ESCO2, ESS2, ETNK2, EXOSC7, F8A1, FAAP24, FAH, FAHD2A, FAM110B, FAM153A, FAM156A, FAM168A, FAM171A1, FAM209A, FAM209B, FAM221A, FAM50B, FAM53A, FAM91A1, FANCA, FANCG, FAT1, FAT2, FBN3, FCER2, FCGR1A, FCGR2A, FCN1, FCRL5, FGF2, FLRT2, FRAT1, FSCN3, FTSJ3, FYRD1, FZD2, FZD7, G2E3, GAREM1, GAS6, GATA6, GATB, GCLC, GDPD5, GEN1, GFM2, GIMAP6, GINS3, GLMN, GLS, GNG5, GOLGA8B, GORAB, GPAT4, GPR101, GPR15, GPR61, GPR88, GPX3, GRIN2A, GRM2, GSG1L, GSTA4, GTF2H4, H3C6, HCAR2, HCN3, HDAC11, HGD, HGSNAT, HHIPL2, HJURP, HLA-DOB, HMGB3, HMGN5, HMMR, HOOK3, HPS4, HRNR, HSF4, HSPA4L, HTATSF1, HYCC2, IFI30, IGSF6, IKBIP, IL11RA, IL13, IL17C, IL1B, IL1RN, INCENP, ING1, INPPL1, INSL3, ITGA2, ITGB1BP2, ITGBL1, IZUMO4, JADE2, KAZN, KCNAB3, KCNE1, KCNJ14, KCNQ4, KDM5B, KIAA0408, KIFC2, KLF11, KLHDC10, KLHL35, KRT10, KRT8, KSR2, L1CAM, L3MBTL1, LAMA5, LBH, LDB3, LENG9, LEO1, LGI4, LIN7A, LMBR1L, LMF2, LMTK1, LPAR5, LRIT3, LRRC69, LSM2, LUZP1, LYZ, MACC1, MACROD1, MAFK, MAML1, MAN1B1, MAN2C1, MANSC1, MAPRE3, MARCKSL1, MARK2, MBTD1, MCAM, MCF2, MCF2L2, MED11, MED15, MEFV, METTL3, MFAP2, MGAT4B, MICAL1, MIMS1, MIPOL1, MKI67, MKRN1, MMP14, MMP15, MNMIP1, MPDZ, MPO, MS4A1, MSH6, MST1, MSTO1, MT-ND3, MT-ND6, MT3, MTERF3, MTMR1, MTRR, MTUS2, MUC1, MUCL3, MVD, MXD1, MYD88, MYH11, MYLK4, MYO1C, MYO5B, MYO5C, NAP1L5, NAPSA, NASP, NAXD, NBPF3, NCAPG2, NCSTN, NDUFAF8, NEUROG2, NIBAN3, NID2, NKAPL, NKIRAS1, NLRX1, NME9, NMT2, NPIPB11, NPIPB15, NPIPB4, NPIPB8, NR5A2, NRP2, NRXN3, NSDHL, NSUN3, NTNG1, NUCLEOLIN, NUDT13, NUMA1, NUP205, NUP43, OGT, OPN3, OPRM1, OR4E1, ORMDL1, OSBPL6, OSGEPL1, P4HTM, PABPC1L, PAK1IP1, PAQR5, PARP12, PARP15, PCDHGC3, PCGF3, PCID2, PCLO, PDCD11, PDCD2L, PDCL, PDE10A, PDE1C, PER2, PF4, PHAX, PHC2, PHF19, PHKB, PHOSPHO1, PI15, PIAS2, PIDD1, PIK3C2A, PIPOX, PLA2G4A, PLA2G4C, PLAUR, PLCB4, PLIN4, PNMA3, PNPLA1, POGLUT1, POLA1, POLQ, POLR3F, PPFIBP2, PPM1K, PPP1R21, PRMT3, PRMT6, PROSER1, PRR29, PRSS16, PTPN13, PTPRD, RAB20, RAI14, RARG, RBFOX3, RBM44, RBP7, REC8, RECK, REELD1, REST, REV1, RGL4, RGS12, RHOV, RIC3, RND2, RNF34, ROR1, RPL26L1, RRP1B, RUNDC3A, SAE1, SALL4, SAXO5, SCAMP4, SCGB2B2, SCIN, SCLT1, SCN11A, SCN7A, SDR39U1, SEC31B, SEMA4G, SEMA6B, SERPINA1, SERPINH1, SERTAD2, SETDB1, SF3A1, SF3B3, SGK2, SH3RF2, SH3TC1, SIAH3, SIDT2, SIRPA, SIRT3, SIRT6, SLC11A2, SLC12A8, SLC13A3, SLC15A3, SLC17A9, SLC30A7, SLC31A2, SLC35E3, SLC35E4, SLC38A9, SLC44A4, SLC6A1, SLC9A5, SLC9A6, SLCO1A2, SLCO4A1, SLFN12, SLIT3, SLK, SMAGP, SMARCB1, SNAP29, SNAP47, SNX11, SPATA20, SPECC1L, SPI1, SPTY2D1, SRPK1, SSR1, ST6GALNAC1, STAR, STK32B, STOX1, STT3A, STX12, STX1A, STYK1, SV2B, SYT16, TAF3, TAPT1, TAS2R43, TAS2R5, TBC1D3D, TBL1XR1, TCEAL1, TDRD15, TENT4B, TENT5A, TFCP2, TGFBRAP1, TICRR, TJP1, TLDC2, TLR4, TLR8, TM9SF3, TM9SF4, TMEM116, TMEM132B, TMEM135, TMEM139, TMEM161B, TMEM165, TMEM175, TMEM187, TMEM63B, TMEM70, TMPRSS11E, TMPRSS6, TNFAIP1, TNKS, TNRC6B, TP53I3, TPD52L2, TPH1, TPO, TRABD, TRAF1, TRAF3, TRAIP, TRHDE, TRIM66, TRPM3, TRPM5, TTBK1, TTC31, TTLL3, TUBGCP5, TUT4, UBE2I, UBR1, UBXN11, UGT8, UHRF2, UNC13A, UPK3BL2, UQCRHL, USP19, USP3, UTP14A, UTP3, UTS2, VEGFA, VMP1, VPS13B, VPS26C, VPS36, VPS52, VPS54, WASF2, WDFY4, WDR19, WDR45B, WDR46, WIPF2, WNT10A, WNT10B, XRCC1, YJU2B, YTHDC2, ZBED11, ZBTB14, ZBTB37, ZBTB47, ZDHHC13, ZDHHC6, ZMAT5, ZMIZ1, ZNF233, ZNF254, ZNF28, ZNF343, ZNF346, ZNF37A, ZNF44, ZNF449, ZNF563, ZNF566, ZNF587B, ZNF589, ZNF596, ZNF599, ZNF622, ZNF655, ZNF682, ZNF689, ZNF69, ZNF718, ZNF730, ZNF740, ZNF763, ZNF774, ZNF778, ZNF93, ZNHIT6, ZRSR2, ZUP1
